Paper: PMC6613192
Source: Rummagene, which extracts columns of genes from supplementary tables. Genes are given as human symbols even where the study used another organism, and not in the table's order.

Column: pgpm-12-125.nxml--Genes
Caption: See **Table 4**  A list of drugs, their clinical utility, associated polymorphisms and phenotypic effect of the genetic variantCYP2D6CYP3A4ABCB1hCE-1hCE-2OPRM1CYP2C9CYP2B6, CYP3A4, CYP2CSCN9A MCR1
Genes (5): ABCB1, CYP2C9, CYP2D6, CYP3A4, OPRM1
